Paper: PMC6882681
Gene lists read by software from the paper's tables and supplementary files (Rummagene). Names were converted to human gene symbols, whatever the organism studied; row order is not kept.

Column: v1.xml-Table_2-Target_s
Genes (9): AGTR2, APLNR, C5AR1, CALCRL, FFAR2, GHSR, GPR55, LPAR1, NAT8
